Paper: PMC12183398
Gene lists read by software from the paper's tables and supplementary files (Rummagene). Names were converted to human gene symbols, whatever the organism studied; row order is not kept.

Column: JEV2-14-e70105-s001.docx-0-ID
Genes (8): CD2, CD4, CD5, CD6, CD7, CD8A, CD9, MME
